Source: Rummagene, which extracts columns of genes from supplementary tables. Genes are given as human symbols even where the study used another organism, and not in the table's order.

Genes (290): ABCA1 ACKR2 ACVR1 ACVR1B ACVR2A ACVR2B ACVRL1 ADCY7 ADCY9 ADGRE2 ADGRE5 ADORA1 ADRA2A ADRA2B ADRB2 AGR2 ALCAM ALK ALOX5 AMFR ASGR1 AXL BAMBI BCAM BMPR1A BMPR2 C5AR1 CALCRL CAV1 CCR1 CCR10 CCR2 CCR5 CCR6 CCR7 CCRL2 CD109 CD151 CD1A CD1B CD2 CD200R1 CD209 CD22 CD244 CD247 CD27 CD36 CD38 CD3D CD3G CD4 CD40 CD44 CD47 CD48 CD63 CD69 CD72 CD74 CD79A CD80 CD82 CD9 CD93 CDH2 CELSR1 CLEC2D CMKLR1 CR1 CSF1R CSF2RA CSF2RB CSF3R CX3CR1 CXCR2 CXCR3 CXCR4 DDR1 DDR2 DSG2 DYSF EDNRA EDNRB EFNA3 EGFR ENG EPHA2 EPHA4 EPHB1 EPHB2 EPHB3 EPHB4 EPHB6 ERAP1 ERBB2 ESAM EZR F2R FAS FCGR2A FGFR1 FGFR4 FLT1 FLT3 FPR1 FPR2 FPR3 FZD2 FZD5 FZD6 FZD9 GJB2 GP1BA GPC1 GPC2 GPC4 GPR84 GRIN2D HAVCR2 HFE HMMR IFNGR1 IFNGR2 IGF1R IGF2R IGFLR1 IL10RB IL12RB1 IL15RA IL17RC IL18BP IL1R2 IL1RAP IL20RA IL21R IL23R IL27RA IL2RA IL2RB IL2RG IL36R IL3RA IL6ST IL7R INSR ITGA1 ITGA2B ITGA4 ITGA5 ITGA6 ITGA7 ITGA9 ITGAD ITGAE ITGAL ITGAM ITGAV ITGAX ITGB1 ITGB2 ITGB3 ITGB4 ITGB5 ITGB6 ITGB7 ITGB8 JMJD6 KCNA3 KCNJ10 KCNJ15 KCNN4 KCNQ1 KCNQ3 KEL KLRC1 KLRD1 KLRG1 LDLR LEPR LGR4 LILRA4 LILRB1 LILRB2 LRP1 LRP11 LRP5 LRP8 LTBR LY96 MC1R MET MRC2 MSN MTTP MYLK NCSTN NEO1 NOTCH1 NOTCH2 NOTCH3 NOTCH4 NPTN NRP1 NRP2 NTRK1 P2RX7 P2RY12 PDCD1 PDCD2 PDE1B PGAP6 PGRMC1 PILRA PLAUR PLD2 PLPP6 PLSCR4 PLXNA1 PLXNA2 PLXNA3 PLXNB2 PLXNC1 PRLR PTGIR PTH2R PTPRA PTPRC PTPRF PTPRM RAMP1 RAMP3 RET RIPK1 RPSA RTN4R RXRA S1PR1 S1PR3 S1PR4 SCARB1 SCARF1 SDC1 SDC2 SDC3 SDC4 SELL SIGLEC10 SIRPA SIRPG SMAD3 SORL1 SORT1 SPN ST14 TFRC TGFBR1 TGFBR2 TGFBR3 THBD THY1 TLR1 TLR2 TLR4 TLR5 TLR6 TLR7 TMEM67 TNFRSF10A TNFRSF10B TNFRSF10C TNFRSF10D TNFRSF12A TNFRSF13B TNFRSF14 TNFRSF17 TNFRSF1A TNFRSF1B TNFRSF21 TNFRSF4 TNFRSF8 TNFRSF9 TRADD TRAF2 TRAF3 TREM1 TSPAN1 UNC5B VANGL1 XCR1
Column: Table_3.XLSX-LigCD4_RecepMyeloid-Unnamed_9
Caption: of TNBC analysis using LR hunting and SingleCellSignalR were listed in Supplementary Tables 2, **3**  Click here for additional data file

Genes (259): A2M ACTR2 ADA ADAM10 ADAM15 ADAM17 ADAM9 AFDN ALOX5AP ANGPTL4 ANXA1 APOC1 APOE APP AREG ARF1 ARPC5 B2M BGN BST1 BST2 BTLA C1QA C1QB CALCB CALM1 CALM2 CALM3 CALR CCL18 CCL2 CCL20 CCL23 CCL25 CCL28 CCL3 CCL4 CCL5 CCL8 CCN2 CD14 CD200 CD274 CD34 CD40LG CD47 CD48 CD52 CD55 CD58 CD59 CD6 CD70 CD99 CEACAM1 CKLF CLCF1 CLEC2B COL16A1 COL18A1 COL1A1 COL1A2 COL4A2 COL6A1 COL6A2 COL6A3 COL9A2 CORT CSF1 CSF2 CTF1 CTHRC1 CXCL1 CXCL10 CXCL12 CXCL13 CXCL16 CXCL2 CXCL3 CXCL9 DCN DLK2 DSC1 DUSP18 EBI3 EFEMP2 EFNA1 EFNA4 EFNA5 F12 F13A1 F8 FABP5 FADD FARP2 FASLG FGF11 FGF5 FIRRM FLT3LG FN1 FYN GAS6 GDF11 GNAI2 GNAS GPI GSTP1 GZMB HBEGF HEBP1 HMGB1 HPX HRAS HSP90AA1 HSP90B1 HSPA1A HSPA8 ICAM1 ICAM2 ICAM3 ICAM4 IFNG IFNL1 IGFBP4 IL10 IL13 IL15 IL16 IL1B IL1RN IL2 IL21 IL23A IL4 IL7 IRAK4 ITGB2 ITGB3BP JAG1 JAM3 KLRB1 L1CAM LAMA5 LAMB1 LAMB3 LGALS1 LGALS3BP LGALS8 LGALS9 LIN7C LPL LRPAP1 LTA LTB LTBP3 LY6G5C LYPD3 LYZ MADCAM1 MAPK1 MDK MELTF MFAP2 MFGE8 MFNG MICA MICB MMP2 MMP9 MTMR4 NAMPT NID1 NPPC NTN1 NTNG2 NUCB2 OLFM2 OSM P4HB PDAP1 PDGFA PDGFB PECAM1 PGF PIGF PKM PLAT PLAU PLTP PODXL2 POMC PRSS23 PSAP PSEN1 PTDSS1 PTGS2 PTMA PVR QDPR RIMS2 RLN1 RLN2 RNASE2 RPS19 RPS27A RTN4 S100A1 S100A8 S100A9 SELPLG SEMA4A SEMA4B SEMA4C SEMA4D SEMA4F SEMA7A SERPINA1 SERPINE1 SERPINE2 SLIT1 SPINT1 SPON2 SPP1 SPTAN1 ST6GAL1 TCTN1 TGFA TGFB1 TGS1 THBS1 TIMP1 TIMP2 TIMP3 TLN1 TNF TNFSF10 TNFSF12 TNFSF14 TNFSF4 TNFSF8 TNFSF9 TP53 TYROBP UBA52 UBB UBC ULBP2 VASP VCAM1 VCL VEGFA VEGFB VIM WNT1 XCL1 XCL2 YARS1 ZG16B
Column: Table_3.XLSX-LigCD4_RecepMyeloid-Unnamed_12
Caption: of TNBC analysis using LR hunting and SingleCellSignalR were listed in Supplementary Tables 2, **3**  Click here for additional data file

Genes (375): ABCA1 ACKR1 ACKR2 ACKR3 ACKR4 ACVR1 ACVR1B ACVR2A ACVR2B ACVRL1 ADAM17 ADCY1 ADCY7 ADCY9 ADGRE2 ADGRE5 ADORA2B ADRA2B ADRB2 ADRB3 AGR2 AGTR1 ALCAM ALK ALOX5 AMFR AQP1 AQP6 ASGR1 ASGR2 AVPR2 AXL BCAM BMPR1A BMPR2 C5AR1 CACHD1 CALCR CALCRL CATSPER1 CAV1 CCR1 CCR10 CCR2 CCR3 CCR4 CCR5 CCR6 CCR8 CCR9 CD109 CD151 CD1A CD1B CD2 CD200R1 CD209 CD22 CD226 CD244 CD247 CD27 CD36 CD38 CD3D CD3G CD4 CD40 CD44 CD46 CD47 CD53 CD63 CD69 CD72 CD74 CD79A CD80 CD82 CD9 CD93 CD96 CELSR1 CHRM3 CLEC2D CNTNAP1 COL13A1 CR1 CRHR1 CRLF1 CSF1R CSF2RA CSF2RB CSF3R CSPG4 CXCR1 CXCR2 CXCR3 CXCR4 CXCR5 CXCR6 DCBLD2 DDR1 DDR2 DPP4 DSG2 DYSF EDNRA EDNRB EFNA3 EGFR ENG EPHA1 EPHA2 EPHA5 EPHA6 EPHB1 EPHB2 EPHB3 EPHB6 ERAP1 ERBB2 ERBB3 ERG28 ESAM EZR F11R F2R FAS FGFR1 FGFR2 FLT1 FLT3 FPR1 FPR2 FPR3 FZD1 FZD3 FZD5 FZD6 FZD7 FZD8 FZD9 GJB2 GP1BA GP6 GPC1 GPC2 GPC4 GPIHBP1 GPR162 GPR37L1 GPR75 GPR84 GRIN2C GRIN2D HAVCR2 HFE HMMR IFNGR1 IFNGR2 IFNLR1 IGF1R IGF2R IL10RA IL10RB IL12RB1 IL12RB2 IL13RA1 IL13RA2 IL15RA IL17RC IL1R1 IL1R2 IL1RAP IL21R IL23R IL27RA IL2RA IL2RB IL2RG IL36R IL3RA IL4R IL6ST IL7R INSR ITGA1 ITGA11 ITGA2 ITGA2B ITGA3 ITGA4 ITGA5 ITGA6 ITGA7 ITGA9 ITGAD ITGAL ITGAM ITGAV ITGAX ITGB1 ITGB2 ITGB3 ITGB4 ITGB5 ITGB6 ITGB7 ITGB8 JMJD6 KCNA3 KCND1 KCNJ10 KCNJ15 KCNN4 KCNQ1 KCNQ3 KCNQ5 KDR KLRC1 KLRC2 KLRD1 KLRF1 KLRK1 KREMEN1 KREMEN2 LDLR LIFR LILRA4 LILRB1 LILRB2 LRP1 LRP5 LRP6 LRP8 LRRC4 LRRC4C LTBR LY96 MAG MC1R MERTK MET MIP MRC2 MSN MTTP MYLK NCSTN NECTIN2 NEO1 NGFR NOTCH1 NOTCH2 NOTCH3 NOTCH4 NRP1 NRP2 NRXN2 NT5E NTRK1 OPRD1 OSMR P2RY12 PDCD1 PDE1A PDE1B PDE1C PDGFRA PDGFRB PGAP6 PGRMC1 PILRA PLAUR PLD2 PLPP6 PLSCR4 PLXNA1 PLXNA2 PLXNA3 PLXNB1 PLXNB2 PLXNB3 PLXNC1 PLXND1 PRLR PTGDR PTGIR PTH2R PTPRA PTPRC PTPRF PTPRU RAMP1 RAMP2 RAMP3 RET RIPK1 ROBO1 ROBO2 ROBO4 RPSA RTN4R RTN4RL1 RXFP1 RXRA RYK S1PR1 S1PR3 S1PR4 SCARB1 SCARF1 SCTR SDC1 SDC2 SDC3 SDC4 SELL SELP SIGLEC10 SIRPA SIRPG SLC45A3 SMAD3 SORL1 SORT1 SPN SSTR2 ST14 TBXA2R TFRC TGFBR1 TGFBR2 TGFBR3 THBD THY1 TIE1 TIGIT TLR1 TLR2 TLR4 TLR5 TLR6 TLR7 TLR9 TMEM222 TMEM67 TNFRSF10A TNFRSF10B TNFRSF10C TNFRSF10D TNFRSF12A TNFRSF14 TNFRSF19 TNFRSF1A TNFRSF1B TNFRSF21 TNFRSF25 TNFRSF4 TNFRSF8 TNFRSF9 TRADD TRAF2 TRAF3 TREM1 TRPC5 TSPAN1 TYRO3 UNC5B UNC5C VANGL1 VIPR1 VLDLR XCR1
Column: Table_3.XLSX-LigCD4_RecepMyeloid-Unnamed_13
Caption: of TNBC analysis using LR hunting and SingleCellSignalR were listed in Supplementary Tables 2, **3**  Click here for additional data file

Genes (209): A2M ACTR2 ADA ADAM10 ADAM15 ADAM17 ADAM28 ADAM9 ALOX5AP ANXA1 APOD APOE APP AREG ARF1 ARPC5 AZGP1 B2M BST2 BTLA C1QB C3 C5 C6orf15 CALM1 CALM2 CALM3 CALR CCL2 CCL20 CCL21 CCL28 CCL3 CCL4 CCL5 CCN2 CD14 CD36 CD40LG CD48 CD52 CD55 CD58 CD59 CD6 CD70 CD99 CEACAM1 CFH CKLF CLCF1 CLEC2B COL11A1 COL1A1 COL1A2 COL3A1 COL5A1 COL6A3 COL7A1 COL9A2 COL9A3 CTHRC1 CXCL1 CXCL13 CXCL16 CXCL2 CXCL8 DSC1 DUSP18 EDN1 EFEMP1 EFEMP2 EFNA3 EFNA4 EFNA5 F12 FABP5 FADD FGF2 FGF7 FGF9 FLT3LG FN1 FYN GDF11 GNAI2 GNAS GPI GSTP1 GZMB HEBP1 HMGB1 HSP90AA1 HSP90B1 HSPA1A HSPA8 ICAM1 ICAM2 ICAM3 ICOSLG IFNG IGFL2 IL15 IL16 IL18 IL1RN IL2 IL23A IL6 IRAK4 ITGB2 ITGB3BP JAM3 KLRB1 LAMA5 LAMB1 LAMB2 LAMB3 LGALS1 LGALS3BP LGALS8 LGALS9 LIF LILRB4 LIN7C LRPAP1 LTA LTB LTBP3 LUM LY6G5C LYPD3 LYZ MADCAM1 MDK MFGE8 MFNG MIA MMP12 MMP2 MMP7 MMP9 MTMR4 NAMPT NUCB2 OSM P4HB PDAP1 PDGFA PECAM1 PI3 PIGF PKM PLAT PODXL PRSS23 PSAP PSEN1 PTDSS1 QDPR RARRES2 RPS19 RPS27A RTN4 S100A1 S100A8 S100A9 SAA1 SELPLG SEMA3C SEMA3G SEMA4D SERPINA1 SERPINE2 SFRP1 SLPI SPINT1 SPON2 SPP1 SPTAN1 ST6GAL1 TGFB1 TGS1 THBS1 THBS2 TIMP1 TIMP3 TLN1 TNF TNFSF10 TNFSF12 TNFSF13B TNFSF14 TNFSF8 TP53 TYROBP UBA52 UBB UBC VASP VCAN VCL VEGFA VIM VWF WNT2 XCL1 XCL2 ZG16B
Column: Table_3.XLSX-LigCD4_RecepMyeloid-Unnamed_16
Caption: of TNBC analysis using LR hunting and SingleCellSignalR were listed in Supplementary Tables 2, **3**  Click here for additional data file

Genes (287): ABCA1 ACKR1 ACKR4 ACVR1 ACVR1B ACVR2A ACVR2B ACVRL1 ADAM17 ADCY7 ADCY9 ADGRE2 ADGRE5 ADORA1 ADRA2A ADRA2B ADRB2 AGR2 ALCAM ALOX5 AMFR AQP1 ASGR1 AXL BCAM BMPR1A BMPR1B BMPR2 C3AR1 C5AR1 C5AR2 CATSPER1 CAV1 CCR1 CCR10 CCR2 CCR4 CCR5 CCR6 CCR7 CCRL2 CD109 CD151 CD19 CD1A CD1B CD2 CD209 CD22 CD244 CD27 CD36 CD38 CD3D CD3G CD4 CD40 CD44 CD46 CD47 CD48 CD53 CD63 CD69 CD72 CD74 CD79A CD81 CD93 CDH19 CELSR1 CHRM3 CLEC2D CMKLR1 CNR1 CR1 CXCR2 CXCR3 CXCR4 CXCR5 CXCR6 DDR1 DDR2 DPP4 DSG2 DYSF EDNRA EDNRB EFNA3 EGFR ENG EPHA2 EPHB1 EPHB2 EPHB6 ERAP1 ERBB2 ERBB3 ESAM F2R F3 FAS FGFR1 FGFRL1 FLT1 FLT3 FPR1 FPR2 FPR3 FZD1 FZD2 FZD3 FZD5 FZD6 FZD7 GJB2 GLP2R GP1BA GP6 GPC1 GPC2 GPC4 GPR162 GPR37 GRIN2C GRIN2D GYPE HAVCR2 HFE HMMR ICOS IFITM1 IFNGR1 IFNGR2 IGF1R IGF2R IGFLR1 IL12RB1 IL15RA IL17RC IL18BP IL18R1 IL18RAP IL1R1 IL1R2 IL2RA IL2RG IL36R IL6R IL6ST INSR ITGA1 ITGA11 ITGA2 ITGA3 ITGA4 ITGA5 ITGA6 ITGA7 ITGA9 ITGAD ITGAL ITGAM ITGAV ITGAX ITGB1 ITGB2 ITGB3 ITGB4 ITGB5 ITGB6 ITGB7 ITGB8 JMJD6 KCND1 KCNJ10 KCNJ15 KCNN4 KCNQ1 KCNQ3 KLRC1 KLRD1 KLRF1 LAIR1 LDLR LEPR LIFR LILRA4 LILRB1 LILRB2 LPAR3 LRP1 LRP5 LRP6 LRP8 LTBR MET MIP MYLK NCSTN NOTCH1 NOTCH2 NOTCH3 NOTCH4 NRP1 NRP2 NT5E OPRD1 OSMR PDE1B PDGFRA PDGFRB PGAP6 PGRMC1 PILRA PLAUR PLD2 PLPP6 PLSCR4 PLXNB2 PLXND1 PTGIR PTPRA PTPRC PTPRU PTPRZ1 RIPK1 RPSA RTN4R RTN4RL1 RXRA S1PR1 S1PR3 S1PR4 SCARB1 SCARF1 SDC1 SDC2 SDC3 SDC4 SELL SIGLEC10 SIRPA SLC45A3 SMAD3 SORL1 SORT1 SPN ST14 TFRC TGFBR1 TGFBR2 TGFBR3 THBD THY1 TLR1 TLR2 TLR4 TLR5 TLR6 TLR7 TMEM222 TMPRSS6 TNFRSF10A TNFRSF10B TNFRSF10C TNFRSF10D TNFRSF11B TNFRSF12A TNFRSF13B TNFRSF13C TNFRSF14 TNFRSF19 TNFRSF1A TNFRSF1B TNFRSF21 TNFRSF25 TNFRSF8 TRADD TRAF2 TRAF3 TREM1 UNC5B VANGL1 VLDLR VTCN1 XCR1
Column: Table_3.XLSX-LigCD4_RecepMyeloid-Unnamed_17
Caption: of TNBC analysis using LR hunting and SingleCellSignalR were listed in Supplementary Tables 2, **3**  Click here for additional data file

Genes (183): A2M ACTR2 ADA ADAM10 ADAM12 ADAM15 ADAM17 ADAM28 ADAM9 AFDN AGRN ANGPT1 APOC2 APOE APP ARF1 ARPC5 AZGP1 B2M BGN BTLA C1QB C3 CALM1 CALM2 CALM3 CALR CCL19 CCL2 CCL20 CCL3 CCL4 CCL5 CCN1 CD14 CD22 CD24 CD274 CD34 CD47 CD48 CD55 CD58 CD59 CD70 CD80 CD86 CDH1 CFH CKLF COL14A1 COL16A1 COL18A1 COL1A1 COL1A2 COL3A1 COL5A1 COL6A1 COL6A2 COL6A3 COL9A2 CTF1 CXCL10 CXCL11 CXCL12 CXCL16 CXCL9 DLK1 DUSP18 EBI3 EDIL3 EFNB1 F10 F13A1 FADD FARP2 FBLN1 FBN1 FN1 FYN GNAI2 GNAS GPC3 GSTP1 HBEGF HGF HSP90B1 HSPA8 HSPG2 ICAM1 ICAM2 ICAM3 ICAM4 ICOSLG IFNL1 IL10 IL15 IL16 IL18 IL1A IL1B IL1RN IL23A IL24 IL27 IL6 IL7 INHBA JAG1 LAMA4 LAMB2 LAMB3 LAMC1 LAMC3 LGALS1 LGALS3BP LGALS8 LIF LILRB4 LPL LRPAP1 LTB LUM LYZ MADCAM1 MDK MFGE8 MFNG MMP9 MRC1 MTMR4 MYOC NID1 OSM PDCD1LG2 PDGFB PECAM1 PKM PLAT PLAU PROC PSAP PSEN1 PVR RPS27A SELPLG SEMA7A SERPINA1 SERPINE1 SERPINE2 SERPING1 SFTPD SPON2 SPP1 SPTAN1 TFPI TGFB1 TGFB2 THBS1 THBS2 TIMP1 TIMP2 TIMP3 TNC TNF TNFSF10 TNFSF12 TNFSF13B TNFSF14 TNFSF15 TNFSF18 TNFSF4 TNFSF8 TNFSF9 UBA52 UBB UBC VCAM1 VCAN VEGFA VIM WNT5A ZG16B
Column: Table_3.XLSX-LigMyeloid_RecepTregs-Ligand_Myeloid_Receptor_T-regs
Caption: of TNBC analysis using LR hunting and SingleCellSignalR were listed in Supplementary Tables 2, **3**  Click here for additional data file

Genes (108): ACVR1 ADAM17 ADCY7 ADGRE5 ATP1A3 C3AR1 CCR4 CCR6 CCR7 CCR8 CD2 CD226 CD247 CD27 CD28 CD38 CD3D CD3G CD4 CD44 CD46 CD47 CD48 CD63 CD69 CD74 CD79A CD80 CD82 CD96 CELSR1 CTLA4 CXCR3 CXCR4 CXCR6 DPP4 EPHB6 EZR FAS FZD3 FZD7 ICOS IFITM1 IL10RA IL10RB IL12RB1 IL1R1 IL27RA IL2RA IL2RB IL2RG IL6R IL6ST IL7R ITGA2 ITGA3 ITGA4 ITGA5 ITGAE ITGAL ITGAV ITGB1 ITGB2 KCNQ1 KLRC1 LAIR1 LDLR LRP1 LTBR LY96 MSN NOTCH1 NOTCH2 PDCD1 PDCD2 PLD2 PLXNA1 PTGIR PTPRA PTPRB PTPRC PTPRF RPSA RYK S1PR4 SELL SELP SIRPG SMAD3 SORL1 SPN TFRC TGFBR1 TGFBR2 TIGIT TNFRSF10A TNFRSF10B TNFRSF13B TNFRSF14 TNFRSF18 TNFRSF1A TNFRSF1B TNFRSF25 TNFRSF4 TNFRSF8 TNFRSF9 TRADD TRAF2
Column: Table_3.XLSX-LigMyeloid_RecepTregs-Unnamed_1
Caption: of TNBC analysis using LR hunting and SingleCellSignalR were listed in Supplementary Tables 2, **3**  Click here for additional data file

Genes (430): A2M ACTR2 ADA ADAM10 ADAM12 ADAM15 ADAM17 ADAM23 ADAM28 ADAM9 ADM ADM2 AFDN AGRN AGT AMH ANGPT2 ANGPT4 ANGPTL2 ANGPTL4 ANOS1 ANXA1 APLN APOA1 APOC1 APOC2 APOD APOE APP AREG ARF1 ARPC5 ASIP AZGP1 B2M BGN BMP2 BMP7 BMP8B BSG BST1 BST2 BTLA C1QA C1QB C3 C4BPA C5 CALCB CALM1 CALM2 CALM3 CALR CAMP CCL1 CCL13 CCL17 CCL18 CCL19 CCL2 CCL20 CCL21 CCL22 CCL23 CCL24 CCL28 CCL3 CCL4 CCL5 CCL7 CCL8 CCN1 CCN2 CD14 CD200 CD22 CD24 CD274 CD34 CD36 CD40LG CD47 CD48 CD52 CD55 CD58 CD59 CD6 CD70 CD80 CD86 CDH1 CFH CGN CHAD CKLF CLCF1 CNTN4 COL11A1 COL14A1 COL16A1 COL18A1 COL1A1 COL1A2 COL3A1 COL4A1 COL4A2 COL4A5 COL5A2 COL6A1 COL6A2 COL6A3 COL7A1 COL8A1 COL9A1 COL9A2 COL9A3 COMP CP CSF1 CSF3 CTF1 CTHRC1 CX3CL1 CXCL1 CXCL10 CXCL11 CXCL12 CXCL13 CXCL16 CXCL2 CXCL3 CXCL5 CXCL6 CXCL8 CXCL9 DCN DEFB1 DLK1 DLK2 DLL1 DLL3 DSC2 DUSP18 EBI3 EDA EDN1 EFEMP1 EFEMP2 EFNA1 EFNA3 EFNA4 EFNA5 EFNB1 EFNB2 EGF EGFL8 EREG F10 F12 F13A1 F8 FABP5 FADD FARP2 FASLG FBLN1 FBN1 FGF1 FGF10 FGF11 FGF13 FGF17 FGF18 FGF2 FGF7 FGL1 FN1 FST FYN GAS6 GDF10 GDF11 GNAI2 GNAS GPC3 GPC6 GPI GSTP1 GZMB HBEGF HGF HMGB1 HP HRAS HSP90AA1 HSP90B1 HSPA1A HSPA8 HSPG2 ICAM1 ICAM2 ICAM3 ICAM4 ICAM5 ICOSLG IFNB1 IFNG IFNL1 IGF1 IGF2 IGFBP4 IL10 IL12B IL15 IL16 IL17B IL18 IL1A IL1B IL1RN IL21 IL23A IL27 IL33 IL34 IL36B IL6 IL7 INHA INHBA INHBB INHBC IRAK4 ITGB2 ITGB3BP JAG1 JAG2 JAM3 KITLG KLRB1 L1CAM LAMA1 LAMA2 LAMA3 LAMA4 LAMA5 LAMB1 LAMB2 LAMB3 LAMC1 LAMC2 LAMC3 LEP LGALS1 LGALS3BP LGALS8 LGALS9 LIF LILRB4 LIPC LIPH LPL LRPAP1 LTA LTB LTBP3 LTF LUM LY6G5C LY86 LYPD3 LYZ MADCAM1 MDK MELTF MFAP2 MFAP5 MFGE8 MFNG MICA MICB MMP12 MMP2 MMP7 MMP9 MRC1 MST1 MTMR4 NAMPT NCAM1 NID1 NPNT NRG1 NRG2 NRG3 NRG4 NTF3 NTN1 NTNG2 NUCB2 ORM1 OSM OXT PDAP1 PDCD1LG2 PDGFA PDGFB PDGFC PDGFD PECAM1 PENK PGF PI3 PIGF PIP PKM PLA2G10 PLAT PLAU PNOC PODXL PODXL2 POMC PRL PROC PROS1 PRSS23 PSAP PSEN1 PTDSS1 PTGS2 PTHLH PTMA PTN PVR QRFP RARRES2 RGMA RGMB RLN2 RPS19 RPS27A RSPO1 RSPO3 RTN4 S100A1 S100A8 S100A9 SAA1 SCGB3A1 SCGB3A2 SCT SELPLG SEMA3A SEMA3B SEMA3C SEMA3D SEMA3E SEMA4A SEMA4B SEMA4C SEMA4D SEMA4F SEMA4G SEMA5A SEMA6D SEMA7A SERPINA1 SERPINC1 SERPINE1 SERPINE2 SERPING1 SFRP1 SFTPD SHBG SLIT1 SLPI SPINK1 SPINT1 SPON2 SPP1 SPTAN1 SYK TF TFPI TGFA TGFB1 TGFB2 TGFB3 TGM2 TGS1 THBS1 THBS2 TIMP1 TIMP2 TIMP3 TLN1 TNC TNF TNFSF10 TNFSF12 TNFSF13 TNFSF13B TNFSF14 TNFSF15 TNFSF18 TNFSF4 TNFSF8 TNFSF9 TP53 UBA52 UBB UBC UCN2 ULBP2 VCAM1 VCAN VCL VEGFA VEGFB VIM VTN VWF WNT1 WNT5A WNT7A YARS1 ZG16B ZP3
Column: Table_3.XLSX-LigMyeloid_RecepTregs-Unnamed_4
Caption: of TNBC analysis using LR hunting and SingleCellSignalR were listed in Supplementary Tables 2, **3**  Click here for additional data file

Genes (335): ACKR1 ACVR1 ACVR1B ACVR1C ACVR2A ACVR2B ACVRL1 ADAM17 ADCY7 ADGRE2 ADGRE5 ADGRG1 ADGRL4 ADORA1 ADRB2 AGR2 AGTR1 ALCAM AMFR APLNR AQP1 ATP1A3 ATRN AXL BAMBI BCAM BMPR1A BMPR2 C3AR1 C5AR1 CACNA1C CALCRL CATSPER1 CAV1 CCR1 CCR10 CCR2 CCR3 CCR4 CCR5 CCR6 CCR7 CCR8 CCRL2 CD151 CD177 CD180 CD19 CD1A CD1B CD2 CD200R1 CD226 CD244 CD247 CD27 CD28 CD36 CD38 CD3D CD3G CD4 CD40 CD44 CD46 CD47 CD48 CD63 CD69 CD72 CD74 CD79A CD80 CD81 CD82 CD9 CD93 CD96 CHRM3 CLDN4 CLEC2D CNTNAP1 CRHR1 CSF1R CSF3R CTLA4 CX3CR1 CXCR1 CXCR3 CXCR4 CXCR5 CXCR6 DCBLD2 DPP4 DSG1 DSG2 EDA2R EDNRB EGFR ENG ENPEP EPHA1 EPHA2 EPHA4 EPHB6 EPOR ERAP1 ERBB3 ERG28 ESAM EZR F11R F2R F3 FAS FCGR2A FGFR1 FGFRL1 FLT1 FLT4 FPR1 FZD6 GPC2 GPR75 GPR84 HAVCR2 ICOS IFITM1 IFNAR1 IFNAR2 IFNGR1 IFNGR2 IFNLR1 IGF1R IGF2R IL10RA IL10RB IL12RB1 IL12RB2 IL15RA IL17RB IL17RC IL18BP IL18R1 IL18RAP IL1R1 IL1R2 IL1RAP IL1RAPL1 IL21R IL23R IL27RA IL2RA IL2RB IL2RG IL33R IL36R IL6R IL6ST IL7R INSR ITGA1 ITGA3 ITGA4 ITGA5 ITGA6 ITGAD ITGAE ITGAL ITGAM ITGAV ITGAX ITGB1 ITGB2 ITGB5 ITGB7 ITGB8 JMJD6 KCNA3 KCNN4 KCNQ1 KEL KIT KLRC1 KLRD1 KLRG1 KLRK1 LAIR1 LDLR LEPR LGR4 LILRA4 LILRB1 LPAR1 LPAR2 LRP1 LRP11 LRP4 LRP6 LRP8 LRRC4 LTBR LY96 MARCO MC1R MCAM MET MGRN1 MRC2 MSN MST1R MYLK NCR3 NCSTN NECTIN2 NEO1 NGFR NOTCH1 NOTCH2 NOTCH4 NPTN NRP1 NRP2 NTRK1 NTRK2 OCLN OGFR OPRL1 OXTR P2RX7 P2RY14 PDCD1 PDCD2 PDE1B PDGFRB PECAM1 PGAP6 PGRMC1 PLA2R1 PLAUR PLD2 PLPP6 PLXNA1 PLXNA3 PLXNB1 PLXNB2 PLXNB3 PLXNC1 PLXND1 PRLR PROCR PTGDR PTGIR PTH2R PTPRA PTPRC PTPRF PTPRG PTPRM PTPRS PVR RAMP1 RAMP2 RAMP3 RHBDL2 RIPK1 ROBO1 ROR1 RPSA RTN4R RXRA RYK S1PR1 S1PR4 S1PR5 SCARB1 SCARF1 SCN8A SDC1 SDC2 SDC4 SELE SELL SELP SIGLEC10 SIRPG SLC37A1 SLC40A1 SMAD3 SORL1 SORT1 SPN ST14 TFR2 TFRC TGFBR1 TGFBR2 TGFBR3 THBD THY1 TIE1 TIGIT TLR1 TLR4 TLR6 TMEM222 TMPRSS6 TNFRSF10A TNFRSF10B TNFRSF10D TNFRSF12A TNFRSF13B TNFRSF13C TNFRSF14 TNFRSF18 TNFRSF1A TNFRSF1B TNFRSF21 TNFRSF25 TNFRSF4 TNFRSF8 TNFRSF9 TRADD TRAF2 TRAF3 TREM2 TSHR TYROBP UNC5B VANGL1 VIPR1 VIPR2 VLDLR VTCN1 ZNRF3
Column: Table_3.XLSX-LigMyeloid_RecepTregs-Unnamed_5
Caption: of TNBC analysis using LR hunting and SingleCellSignalR were listed in Supplementary Tables 2, **3**  Click here for additional data file

Genes (256): ACTR2 ADA ADAM10 ADAM12 ADAM15 ADAM17 ADAM28 ADAM9 ADCYAP1 ADM AFDN AGRN ANGPT1 ANXA1 APOC2 APOE APP AREG ARF1 ARPC5 ASIP AZGP1 B2M BGN BMP2 BMP4 C3 C4B CALM1 CALM2 CALM3 CALR CAMP CCL11 CCL13 CCL18 CCL19 CCL2 CCL20 CCL22 CCL23 CCL3 CCL4 CCL5 CCL7 CCL8 CCN1 CCN2 CD14 CD22 CD274 CD47 CD48 CD55 CD58 CD59 CD6 CD70 CD80 CD86 CDH1 CFH CGA CKLF CLCF1 CLEC3A COL11A1 COL18A1 COL1A1 COL1A2 COL3A1 COL5A1 COL5A2 COL6A1 COL6A2 COL6A3 COL9A2 CP CXCL10 CXCL11 CXCL12 CXCL13 CXCL16 CXCL9 DCN DEFB1 DLK1 DLL1 DUSP18 EBI3 EFNA1 EFNA3 EFNA5 EFNB1 EFNB2 EPGN EREG F13A1 F8 FABP5 FADD FARP2 FASLG FBLN1 FBN1 FGF11 FN1 FST FYN GAS6 GDF11 GNAI2 GNAS GPI GSTP1 GZMB HBEGF HDC HGF HRAS HSP90AA1 HSP90B1 HSPA8 ICAM1 ICAM2 ICAM3 ICAM4 ICAM5 ICOSLG IFNG IGF1 IL10 IL13 IL15 IL16 IL18 IL1A IL1B IL1RN IL23A IL27 IL6 IL7 INHBA INSL3 ITGB2 JAG1 KLRB1 LAMA2 LAMA5 LAMB2 LAMB3 LAMC1 LGALS1 LGALS3BP LGALS8 LGALS9 LIF LILRB4 LIN7C LIPH LPL LRPAP1 LTB LTF LUM LY6G5C LYPD3 LYZ MAPK1 MDK MELTF MFAP2 MFAP5 MFGE8 MFNG MMP1 MMP12 MMP7 MMP9 MRC1 NAMPT OMG OSM PAPLN PDCD1LG2 PDGFB PECAM1 PIP PKM PLAT PLAU PLTP PODXL PODXL2 POMC PROC PROS1 PRSS23 PSEN1 PTDSS1 PVR QRFP RARRES2 RGMB RPS27A SAA1 SCT SELPLG SEMA3A SEMA4A SEMA4B SEMA4C SEMA4D SEMA4G SEMA7A SERPINC1 SERPINE1 SLPI SPINT1 SPON2 SPP1 SPTAN1 TCTN1 TFPI TGFA TGFB1 TGFB2 TGM2 TGS1 THBS1 THBS2 TIMP1 TIMP2 TIMP3 TNC TNF TNFSF10 TNFSF12 TNFSF13 TNFSF13B TNFSF14 TNFSF15 TNFSF8 TNFSF9 UBA52 UBB UBC VCAM1 VCAN VEGFA VEGFB VIM WNT5A ZG16B ZP3
Column: Table_3.XLSX-LigMyeloid_RecepTregs-Unnamed_8
Caption: of TNBC analysis using LR hunting and SingleCellSignalR were listed in Supplementary Tables 2, **3**  Click here for additional data file

Genes (188): ABCA1 ACVR1 ACVR2A ADAM17 ADCY7 ADGRE5 ADGRG1 AGR2 ALCAM AMFR ASGR1 BAMBI BCAM BMPR1A BMPR2 C3AR1 CCR1 CCR2 CCR4 CCR5 CCR6 CCR7 CCR8 CCRL2 CD151 CD2 CD226 CD247 CD27 CD28 CD38 CD3D CD3G CD4 CD40 CD44 CD46 CD47 CD48 CD63 CD69 CD74 CD79A CD80 CD81 CD82 CD9 CD96 CLEC2B CLEC2D CRHR1 CTLA4 CXCR3 CXCR4 CXCR5 CXCR6 DCBLD2 DPP4 EGFR EPHB6 ERBB4 ERG28 EZR F2R FAS FGFR2 FGFR4 FPR1 GPC1 GPC2 HAVCR2 HRH2 ICOS IFITM1 IFNGR1 IFNGR2 IGF2R IL10RA IL10RB IL12RB1 IL12RB2 IL13RA1 IL15RA IL17RC IL18R1 IL1R1 IL1R2 IL23R IL27RA IL2RA IL2RB IL2RG IL4R IL6R IL6ST IL7R INSR ITGA2 ITGA3 ITGA4 ITGA6 ITGAE ITGAL ITGAM ITGAV ITGAX ITGB1 ITGB2 ITGB7 ITGB8 JMJD6 KCNA3 KCNN4 KLRD1 LAIR1 LDLR LILRB1 LPAR2 LRP8 LTBR LY96 MGRN1 MSN MYLK NCSTN NECTIN2 NOTCH1 NOTCH2 NPTN NT5E NTRK1 P2RX7 P2RY14 PDCD1 PDCD2 PDE1B PGAP6 PGRMC1 PLAUR PLXNA1 PLXNA3 PLXNB1 PLXNB2 PRLR PTGIR PTPRA PTPRC PTPRF PTPRM RIPK1 ROR1 RPSA RXRA RYK S1PR1 S1PR4 SDC4 SELL SIRPA SIRPG SLC40A1 SORL1 SPN ST14 TFRC TGFBR1 TGFBR2 TGFBR3 THY1 TIGIT TMEM222 TMEM67 TMPRSS6 TNFRSF10A TNFRSF10B TNFRSF12A TNFRSF13B TNFRSF14 TNFRSF1A TNFRSF1B TNFRSF25 TNFRSF8 TNFRSF9 TRADD TRAF2 TSHR TYRO3 VANGL1
Column: Table_3.XLSX-LigMyeloid_RecepTregs-Unnamed_9
Caption: of TNBC analysis using LR hunting and SingleCellSignalR were listed in Supplementary Tables 2, **3**  Click here for additional data file

Genes (379): ACTR2 ADA ADAM10 ADAM12 ADAM15 ADAM17 ADAM23 ADAM28 ADAM9 ADCYAP1 ADM AFDN AGRN AMH ANGPT1 ANOS1 ANXA1 APOA1 APOA2 APOC2 APOD APOE APP ARF1 ARPC5 ASIP B2M BDNF BGN BMP2 BMP5 BMP7 BMP8A BMP8B BST1 BTLA C1QA C3 C4A C4B CALCA CALCB CALM1 CALM2 CALM3 CALR CAMP CCL1 CCL11 CCL13 CCL14 CCL17 CCL18 CCL19 CCL2 CCL20 CCL22 CCL23 CCL24 CCL26 CCL3 CCL4 CCL5 CCL7 CCL8 CCN1 CCN2 CD14 CD200 CD22 CD24 CD274 CD34 CD36 CD40LG CD47 CD48 CD55 CD58 CD59 CD5L CD6 CD70 CD80 CD86 CDH1 CFH CGN CHAD CKLF CLCF1 CNTF COL14A1 COL16A1 COL18A1 COL1A1 COL1A2 COL3A1 COL4A1 COL4A2 COL4A4 COL4A5 COL4A6 COL5A1 COL5A2 COL6A1 COL6A2 COL6A3 COL7A1 COL8A1 COL9A2 COL9A3 CORT CP CSF1 CSF2 CTF1 CTHRC1 CXCL10 CXCL11 CXCL12 CXCL13 CXCL16 CXCL9 DEFB1 DLK2 DLL1 DUSP18 EBI3 EDA EDIL3 EFEMP2 EFNA1 EFNA3 EFNA4 EFNA5 EFNB1 EFNB2 EGFL8 F12 F13A1 F8 FABP5 FADD FARP2 FASLG FBLN1 FBN1 FGF1 FGF11 FGF13 FGF18 FGF2 FGF22 FGF5 FGF7 FGF9 FN1 FST FYN GAS6 GDF11 GDF5 GDF7 GDF9 GIP GNAI2 GNAS GPC3 GPHA2 GPI GSTP1 GZMB HAS2 HBEGF HGF HMGB1 HP HRAS HSP90B1 HSPA1A HSPA8 HSPG2 IBSP ICAM1 ICAM2 ICAM3 ICAM4 ICAM5 ICOSLG IFNB1 IFNG IFNL1 IGF1 IGF2 IGFL2 IGFL3 IL10 IL11 IL12A IL13 IL15 IL16 IL17C IL18 IL1A IL1B IL1RN IL2 IL23A IL24 IL27 IL33 IL34 IL6 IL7 INHBA INHBB INSL3 IRAK4 JAG1 JAG2 JAM3 KITLG KLRB1 L1CAM LAMA1 LAMA2 LAMA3 LAMA4 LAMA5 LAMB1 LAMB2 LAMB3 LAMC1 LEFTY2 LEP LGALS1 LGALS3BP LGALS8 LGALS9 LHB LIF LILRB4 LIN7C LPL LRP1B LRPAP1 LTA LTB LTF LUM LY6G5C LYZ MADCAM1 MATN1 MDK MELTF MEPE MFAP2 MFAP5 MFGE8 MFNG MMP12 MMP7 MMP9 MRC1 MTMR4 NCAM1 NGF NID1 NPNT NTS NUCB2 OMG OSM PAPLN PDCD1LG2 PDGFB PECAM1 PF4 PGF PI3 PKM PLAT PLAU PLTP PNOC PODXL PODXL2 POMC PRND PROS1 PRSS23 PSEN1 PTDSS1 PTGS2 PTHLH PTN PVR QRFP RARRES2 RGMA RGMB RIMS2 RNASE2 RPS27A RSPO3 RTN4 S100A1 S100A8 S100A9 SAA1 SELPLG SEMA3A SEMA3B SEMA3C SEMA3D SEMA3E SEMA3G SEMA4A SEMA4B SEMA4C SEMA4D SEMA4F SEMA4G SEMA7A SERPINE1 SERPING1 SFTPD SLPI SPON2 SPP1 SPTAN1 SYK TCN2 TFPI TG TGFB1 TGFB2 TGFB3 TGM2 TGS1 THBS1 TIMP1 TIMP2 TIMP3 TNC TNF TNFSF10 TNFSF12 TNFSF13 TNFSF13B TNFSF14 TNFSF15 TNFSF18 TNFSF4 TNFSF8 TNFSF9 TPH1 TSLP TYROBP UBA52 UBB UBC UCN UCN2 VCAM1 VCAN VEGFA VEGFB VEGFC VIM VTN VWF WNT1 WNT5A WNT7B ZG16B
Column: Table_3.XLSX-LigMyeloid_RecepTregs-Unnamed_12
Caption: of TNBC analysis using LR hunting and SingleCellSignalR were listed in Supplementary Tables 2, **3**  Click here for additional data file

Genes (234): ABCA1 ACKR3 ACVR1 ACVR2A ADAM17 ADCY7 ADGRE2 ADGRE5 ADRB2 ALCAM AMFR ASGR1 ATP1A3 ATRN AXL BEX3 BMPR2 C3AR1 CATSPER1 CAV1 CCR1 CCR2 CCR4 CCR5 CCR6 CCR7 CCR8 CCRL2 CD151 CD2 CD200R1 CD226 CD247 CD27 CD28 CD38 CD3D CD3G CD4 CD40 CD44 CD46 CD47 CD48 CD5 CD53 CD63 CD69 CD72 CD74 CD79A CD80 CD81 CD82 CD9 CD93 CD96 CLEC2D CNR1 CRHR1 CSF1R CSF2RB CSF3R CTLA4 CXCR3 CXCR4 CXCR5 CXCR6 DCBLD2 DPP4 EDA2R EFNA3 ENG EPHA4 EPHB1 EPHB6 EPOR ERAP1 ERG28 EZR F11R F2R FAS FCGR2A FGFR1 FPR1 FZD3 GIPR GJB2 GPR84 HAVCR2 HFE HMMR HTR2B ICOS IFITM1 IFNAR1 IFNAR2 IFNGR1 IFNGR2 IFNLR1 IGF2R IGFLR1 IL10RA IL10RB IL12RB1 IL12RB2 IL13RA1 IL15RA IL17RE IL18BP IL18R1 IL18RAP IL1R1 IL1R2 IL1RAP IL23R IL27RA IL2RA IL2RB IL2RG IL33R IL4R IL6R IL6ST IL7R ITGA2 ITGA3 ITGA4 ITGA5 ITGA6 ITGAE ITGAL ITGAM ITGAV ITGAX ITGB1 ITGB2 ITGB4 ITGB7 ITGB8 JMJD6 KCNA3 KCNN4 KCNQ1 KIDINS220 KLRG1 LAIR1 LDLR LEPR LRP5 LRP8 LY96 LYVE1 MAGED1 MCAM MGRN1 MSN NCR3 NCSTN NGFR NOTCH1 NOTCH2 NRP1 NRP2 NT5E NTRK1 OPRL1 ORAI2 P2RX7 P2RY14 PDCD1 PDCD2 PDE1B PGAP6 PGRMC1 PHEX PLAUR PLD2 PLPP6 PLXNA1 PLXNA3 PLXNB2 PLXNC1 PTGIR PTPRA PTPRC RAMP1 RIPK1 ROBO3 RPSA RTN4R RXRA RYK S1PR4 SCN8A SDC4 SELL SELP SIRPA SIRPG SLC40A1 SMAD3 SORL1 SPN SSTR3 TFRC TGFBR1 TGFBR2 TGFBR3 THBD TIGIT TLR2 TLR4 TMEM222 TNFRSF10A TNFRSF10B TNFRSF12A TNFRSF13B TNFRSF13C TNFRSF14 TNFRSF18 TNFRSF1A TNFRSF1B TNFRSF25 TNFRSF4 TNFRSF8 TNFRSF9 TRADD TRAF2 TRAF3 TREM1 TSHR VANGL1
Column: Table_3.XLSX-LigMyeloid_RecepTregs-Unnamed_13
Caption: of TNBC analysis using LR hunting and SingleCellSignalR were listed in Supplementary Tables 2, **3**  Click here for additional data file

Genes (249): ACTR2 ADAM10 ADAM12 ADAM15 ADAM17 ADAM28 ADAM9 AGRN ANOS1 APOA1 APOC2 APOE APP ARPC5 ASIP AZGP1 B2M BGN BMP2 BMP4 BMP8B BST1 BTLA C3 CALM1 CALM2 CALM3 CALR CAMP CCL13 CCL17 CCL18 CCL19 CCL2 CCL20 CCL21 CCL23 CCL26 CCL3 CCL4 CCL5 CCL7 CCL8 CCN1 CCN2 CD14 CD22 CD274 CD47 CD48 CD55 CD58 CD59 CD6 CD70 CD80 CD86 CDH1 CEACAM6 CFH CGN CLCF1 COL16A1 COL18A1 COL1A1 COL1A2 COL3A1 COL4A1 COL4A4 COL4A6 COL5A1 COL5A2 COL6A1 COL6A2 COL6A3 COL7A1 COL8A1 COL9A2 COL9A3 CTHRC1 CXCL10 CXCL11 CXCL12 CXCL13 CXCL16 CXCL9 DEFB1 DLL1 DUSP18 EBI3 ECM1 EFNA1 EFNA3 EFNA4 EFNB2 F13A1 F8 FADD FARP2 FBLN1 FBN1 FGF11 FGF13 FGF18 FGF7 FN1 FST FYN GDF11 GDF9 GNAI2 GNAS GPC3 GPI GSTP1 GZMB HAS2 HBEGF HDC HGF HMGB1 HP HRAS HSPA8 HSPG2 IBSP ICAM1 ICAM2 ICAM3 ICAM4 ICOSLG IFNB1 IGF1 IGFL1 IL10 IL12B IL15 IL16 IL18 IL1A IL1B IL1RN IL2 IL23A IL27 IL6 IL7 INHBA JAG1 KLRB1 LAMA2 LAMA3 LAMA4 LAMA5 LAMB1 LAMB2 LAMB3 LAMC1 LAMC2 LGALS1 LGALS3BP LGALS9 LPL LRPAP1 LTB LUM LYZ MATN1 MDK MFAP5 MFGE8 MFNG MMP1 MMP7 MMP9 MRC1 NCAM1 NGF NID1 NPNT NUCB2 OMG OSM PDCD1LG2 PDGFA PDGFB PDGFC PECAM1 PIP PKM PLAT PLAU PODXL PODXL2 PROC PRSS23 PSEN1 PTDSS1 PTGS2 PTN PVR RGMA RGMB RPS27A RTN4 SELPLG SEMA3A SEMA3F SEMA7A SERPINE1 SFTPD SLIT1 SLPI SPON2 SPP1 SPTAN1 TFPI TGFB1 TGFB2 TGM2 THBS1 THBS2 TIMP1 TIMP2 TNC TNF TNFSF10 TNFSF11 TNFSF12 TNFSF13B TNFSF14 TNFSF15 TNFSF18 TNFSF4 TNFSF9 UBA52 UBB UBC UCN2 VCAM1 VCAN VEGFA VEGFC VIM VTN VWF WNT2 WNT5A ZG16B
Column: Table_3.XLSX-LigMyeloid_RecepTregs-Unnamed_16
Caption: of TNBC analysis using LR hunting and SingleCellSignalR were listed in Supplementary Tables 2, **3**  Click here for additional data file

Genes (133): ACVR1 ADCY7 ADGRE5 ALCAM AMFR BAMBI BEX3 BMPR2 C3AR1 CACHD1 CAV1 CCR1 CCR2 CCR6 CCR7 CCR8 CD109 CD151 CD2 CD247 CD27 CD28 CD38 CD3D CD3G CD4 CD44 CD46 CD47 CD48 CD53 CD63 CD69 CD74 CD79A CD81 CD82 CD9 CD96 CEACAM1 CLEC2D CTLA4 CXCR3 CXCR4 CXCR5 CXCR6 EPHA4 ERAP1 ERG28 ESAM EZR F2R FAS FGFR1 FZD3 FZD7 HAVCR2 HRH2 ICOS IFNAR1 IFNAR2 IGF2R IGFLR1 IL10RA IL10RB IL12RB1 IL12RB2 IL15RA IL18R1 IL18RAP IL1R2 IL27RA IL2RA IL2RB IL2RG IL6R IL6ST IL7R ITGA1 ITGA4 ITGAE ITGAL ITGAV ITGAX ITGB1 ITGB2 ITGB7 JMJD6 KCNN4 KIDINS220 LDLR LRP8 LY96 MAGED1 MCAM MGRN1 MSN NOTCH1 NOTCH3 P2RX7 PDCD1 PDCD2 PDGFRA PGRMC1 PLXNA3 PTPRA PTPRC RPSA RYK S1PR4 SDC1 SDC4 SELL SIRPG SORL1 SPN TGFBR2 TIGIT TMEM222 TMPRSS6 TNFRSF10A TNFRSF11B TNFRSF13B TNFRSF14 TNFRSF18 TNFRSF19 TNFRSF1A TNFRSF1B TNFRSF25 TNFRSF4 TNFRSF9 TRADD TRAF2
Column: Table_3.XLSX-LigMyeloid_RecepTregs-Unnamed_17
Caption: of TNBC analysis using LR hunting and SingleCellSignalR were listed in Supplementary Tables 2, **3**  Click here for additional data file

Genes (126): ACTR2 ADA ADAM10 ADAM12 ADAM15 ADAM17 AGRN ALOX5AP ANXA1 AREG ARF1 ARPC5 B2M BGN BST2 BTLA C1QA CALM1 CALM2 CALM3 CALR CCL20 CCL3 CCL4 CCL5 CD177 CD200 CD40LG CD47 CD48 CD52 CD55 CD58 CD59 CD80 CD99 CLCF1 CLEC2B COL18A1 COL1A1 COL3A1 COL6A2 CXCL10 DUSP18 EBI3 EFNA4 EREG FABP5 FLT3LG FYN GDNF GNAI2 GNAS GPC3 GPI GSTP1 HMGB1 HRAS HSP90AA1 HSP90B1 HSPA1A HSPA8 ICAM2 ICAM3 IGF1 IL16 IL23A IL7 IRAK4 ITGB3BP KLRB1 LGALS1 LGALS3BP LGALS9 LRPAP1 LTA LTB LTBP3 LUM LYPD3 MDK MFNG MICA MICB MTMR4 NAMPT NUCB2 OSM P4HB PDAP1 PECAM1 PKM PSAP PSEN1 PTDSS1 PTMA RPS19 RPS27A RTN4 SELPLG SEMA4A SEMA4C SEMA4D SPON2 SPTAN1 ST6GAL1 TGFB1 TGS1 THBS1 TIMP1 TIMP2 TLN1 TNF TNFSF10 TNFSF12 TNFSF13B TNFSF14 TNFSF8 TP53 UBA52 UBB UBC VASP VCL VEGFA VIM
Column: Table_3.XLSX-LigTregs_RecepMyeloid-Ligand_T-regs_Receptor_Myeloid
Caption: of TNBC analysis using LR hunting and SingleCellSignalR were listed in Supplementary Tables 2, **3**  Click here for additional data file

Genes (180): ABCA1 ACKR1 ACKR2 ACKR4 ACVR1 ADCY7 ADCY9 ADGRE2 ADGRE5 ADORA1 ADRA2A ADRA2B ADRB2 AGR2 ALOX5 AMFR ASGR1 AXL C5AR1 CALCR CAV1 CCR1 CCR5 CCR6 CD109 CD151 CD1A CD1B CD2 CD200R1 CD22 CD247 CD28 CD36 CD38 CD3G CD4 CD40 CD44 CD47 CD63 CD69 CD72 CD79A CD81 CD93 CLEC2D CNTNAP1 CR1 CTLA4 CXCR2 CXCR3 CXCR4 DDR2 DPP4 DYSF EDNRB ENG EPHA4 EPHB2 ERAP1 ERBB2 ERBB3 FAS FLT3 FPR1 FPR2 FPR3 GFRA1 GFRA2 GPC4 GPR162 GRIN2C GRIN2D HAVCR2 HFE HMMR IGF1R IGF2R IL12RB1 IL27RA IL2RG IL6ST IL7R INSR ITGA11 ITGA4 ITGA5 ITGA6 ITGA7 ITGA9 ITGAL ITGAM ITGAV ITGB1 ITGB2 ITGB5 JMJD6 KCNJ15 KCNN4 KCNQ1 KLRC1 KLRF1 KLRK1 LDLR LILRA4 LILRB1 LILRB2 LPAR3 LRP1 LTBR LY96 MYLK NCSTN NGFR NOTCH1 NOTCH2 NOTCH4 NRP1 NRP2 OPRM1 P2RY12 PDE1B PDGFRB PECAM1 PILRA PLD2 PLXNB2 PLXND1 PTGIR PTPRA PTPRC RIPK1 RPSA RXRA S1PR1 S1PR3 S1PR4 SCARB1 SCARF1 SDC2 SDC3 SDC4 SELL SIGLEC10 SIRPA SIRPG SMAD3 SORL1 SORT1 SPN TFRC TGFBR1 TGFBR2 TGFBR3 THBD TLR1 TLR2 TLR4 TLR6 TLR7 TNFRSF10A TNFRSF10B TNFRSF10C TNFRSF10D TNFRSF11B TNFRSF12A TNFRSF13C TNFRSF14 TNFRSF19 TNFRSF1A TNFRSF1B TNFRSF21 TNFRSF25 TNFRSF8 TRADD TRAF2 TRAF3 UNC5B VIPR1
Column: Table_3.XLSX-LigTregs_RecepMyeloid-Unnamed_1
Caption: of TNBC analysis using LR hunting and SingleCellSignalR were listed in Supplementary Tables 2, **3**  Click here for additional data file

Paper: PMC8420858 (part 2 of 13)
